Paper: PMC6522811
Gene lists read by software from the paper's tables and supplementary files (Rummagene). Names were converted to human gene symbols, whatever the organism studied; row order is not kept.

Column: mmr-19-06-4806.nxml--Gene_symbol
Caption: accuracy (94.05%) for sample grouping were selected. The 32 coding genes are presented in **Table I**  Basic information of 32 optimal feature-coding genes, among the genes significantly differentially expressed between recurrent and nonrecurrent cancer samplesSHISA6MAGEA2TRDNRGS7CPNE4CALCAGABRG2TECRLMYLK2MYO3AASB10WT1CALCBOPCMLKYCYP3A43EPHA6SLC6A20NCAM2FLRT3TMC5AADACL3ANKRD1CLDN22FGF5SCN5APTPRRLDHCOLFM3HRASLS5SPINK6SPESP1
Genes (32): LDHC, MYO3A, TMC5, TRDN, PLAAT5, WT1, PTPRR, GABRG2, ANKRD1, SHISA6, OPCML, SLC6A20, NCAM2, TECRL, ASB10, CPNE4, MAGEA2, CALCB, FLRT3, AADACL3, SCN5A, SPINK6, MYLK2, CYP3A43, FGF5, OLFM3, EPHA6, CLDN22, KY, RGS7, SPESP1, CALCA
